Paper: PMC3981553
Gene lists read by software from the paper's tables and supplementary files (Rummagene). Names were converted to human gene symbols, whatever the organism studied; row order is not kept.

Column: v1.xml-Table_2-Unnamed_3
Genes (56): ADAMTS9, ADCY5, ANK1, ANKRD55, AP3S2, BCAR1, BCL11A, C2CD4A, CCND2, CDKAL1, CILP2, DGKB, DUSP8, FTO, GCC1, GCK, GCKR, GIPR, GLIS3, GRB14, HMG20A, HMGA2, HNF4A, IGF2BP2, JAZF1, KCNJ11, KCNK16, KCNQ1, KLF14, KLHL42, MAEA, MC4R, MTNR1B, NOTCH2, PEPD, PPARG, PRC1, PROX1, PSMD6, PTPRD, RBMS1, SLC30A8, SPRY2, SRR, TCF7L2, THADA, TLE1, TLE4, TP53INP1, UBE2E2, VPS26A, WFS1, ZBED3, ZFAND3, ZFAND6, ZMIZ1

Column: v1.xml-Table_2-Unnamed_6
Genes (32): ABO, ADAMTS7, ANKS1A, APOB, CXCL12, EDNRA, FLT1, GUCY1A1, HDAC9, HHIPL1, IL6R, JCAD, KCNE2, KCNK5, LDLR, LIPA, LPL, MIA3, MRAS, PCSK9, PDGFD, PHACTR1, PLG, PLPP3, SH2B3, SMG6, SORT1, TCF21, TRIB1, UBE2Z, WDR12, ZC3HC1

Column: v1.xml-Table_3-Unnamed_0
Genes (50): ADCY5, ADRA2A, AMT, ARAP1, ARL15, BLTP3A, CDKAL1, CDKN2B, CRY2, DNLZ, ELP1, ERAP2, FADS1, FAM13A, FOXA2, FTO, G6PC2, GCK, GCKR, GIPR, GLIS3, GLS2, GRB10, GRB14, HIP1, IGF1, IGF2BP2, IRS1, KL, LYPLAL1, MADD, MAP3K19, MTNR1B, P2RX2, PCSK1, PDGFC, PDX1, PEPD, PPARG, PPP1R3B, PROX1, RREB1, RSPO3, SLC2A2, SLC30A8, TCF7L2, TET2, TOP1, WARS1, ZBED3
